Source: Rummagene, which extracts columns of genes from supplementary tables. Genes are given as human symbols even where the study used another organism, and not in the table's order.

Genes (22): ABCC8 ADAM30 BCL11A CDKAL1 CXCR4 DCD GCK HHEX HNF1B JAZF1 KCNQ1 KCTD12 NOTCH2 PKN2 PPARG PTPN22 SGK1 SLC30A8 TCF7L2 THADA VEGFA WFS1
Column: pone.0228269.s001.docx-2-SNP_1; pone.0228269.s001.docx-2-N
Caption: the year 2005–2007 from factories located in four Indian cities—Lucknow, Nagpur, Hyderabad and Bangalore (**S1 Appendix**)  (DOCX)  Click here for additional data file

Genes (29): ABCC8 ADAM30 APOA5 APOB BCL11A CDKAL1 CETP CXCR4 DCD GCK GCKR HHEX HNF1B JAZF1 KCNQ1 KCTD12 LDLR LIPC LPL NOTCH2 PKN2 PPARG PTPN22 SGK1 SLC30A8 TCF7L2 THADA VEGFA WFS1
Column: pone.0228269.s001.docx-2-Loci
Caption: the year 2005–2007 from factories located in four Indian cities—Lucknow, Nagpur, Hyderabad and Bangalore (**S1 Appendix**)  (DOCX)  Click here for additional data file

Genes (7): APOA5 APOB CETP GCKR LDLR LIPC LPL
Column: pone.0228269.s001.docx-3-Unnamed_1
Caption: the year 2005–2007 from factories located in four Indian cities—Lucknow, Nagpur, Hyderabad and Bangalore (**S1 Appendix**)  (DOCX)  Click here for additional data file

Genes (19): ABCC8 ADAM30 BCL11A CDKAL1 CXCR4 DCD GCK HHEX HNF1B KCNQ1 KCTD12 NOTCH2 PKN2 PPARG SLC30A8 TCF7L2 THADA VEGFA WFS1
Column: pone.0228269.s001.docx-4-Unnamed_1
Caption: the year 2005–2007 from factories located in four Indian cities—Lucknow, Nagpur, Hyderabad and Bangalore (**S1 Appendix**)  (DOCX)  Click here for additional data file

Paper: PMC6988960
